Paper: PMC9404245
Source: Rummagene, which extracts columns of genes from supplementary tables. Genes are given as human symbols even where the study used another organism, and not in the table's order.

Column: DataSheet_1.xlsx-Genes_all-SYMBOL
Caption: analysis to investigate the relationship between OS and the expression of 464 CRGs ( **Supplementary Table 1**)  Click here for additional data file
Genes (460): ORC1, MCM3, CNOT6L, CDK5RAP3, FBXO4, CCNE2, UIMC1, PSMB4, RHNO1, NUP107, UBC, ANAPC10, BRCC3, CNOT6, TEX14, SETMAR, XRCC3, SKA1, RRAD, BRSK1, H2BC13, FOXO4, H2BC17, TOP3A, AURKA, H4C11, BABAM2, YWHAG, UBE2S, NOP53, USP28, FEM1B, SGO2, PSMD12, TRIP13, TIPRL, CENPH, ERCC6, DUSP12, PSMB11, PPP2CA, PABIR1, CENPI, TIPIN, PIDD1, PCNA, KCNN4, PHF20, PROX1, INTS3, DYNC1I2, DBF4, VPS4A, RINT1, PSMA3, KLHL22, APC, CNOT3, MCM8, PSMD10, DYNC1I1, CNOT7, TP53, TFDP1, H2BC3, MRE11, NDC80, CNOT1, SEC13, PLAGL1, FBXO31, NUP160, RPS27L, SUMO1, EIF2AK4, EP300, WAC, MIS12, CCNA2, CDC7, PSMC3, PSMD1, YWHAQ, PRKDC, NUP43, RCC2, BAX, CCNB2, NUP98, PTPN11, MRPL36, RFC4, RAD50, MAD2L1, RNF168, ZNF207, ZWINT, GDNF, RPS27, PLK1, ARTN, CDKN2A, TAOK2, PSMB5, H4C15, SEH1L, CHEK1, WRN, RPA2, MCM5, NEK11, CKAP5, PIAS4, CENPT, ERCC4, NABP1, TIMELESS, PSMA4, PLK3, ORC5, MSH2, CARM1, ORC4, TNFSF13B, ZNF385A, PSMD5, SFN, CENPE, PML, PAFAH1B1, DYNLL2, RBL2, CNOT2, PSMB2, CDC27, PSMD11, RGCC, USP17L2, RAD1, HUS1B, RFWD3, ZNF830, UBE2E1, PPP2R5C, TFDP2, BRCA1, PSMD14, PSMA2, FANCD2, HORMAD1, CENPC, SPDL1, PSMA5, CENPL, CDC5L, H2BC12, PSMA1, ORC3, DYNC1LI2, RPA1, CDT1, CASP2, MAP3K20, PSME1, PSMB9, BUB1, E2F4, ATF2, UBA52, CCNB1, UBE2V2, UBB, NUP37, DOT1L, PSMC2, CENPM, H4C6, NDE1, UBE2C, KIF2B, CLASP2, PSMC1, FBXO6, B9D2, WEE1, PSMD8, PPP1CC, RANBP2, PPP2R5D, CDC14C, MMAB, TP53BP1, H4C3, BUB1B, PSMB1, PSME3, STK33, POLR1A, SEM1, CDKN1A, H2BC14, MUC1, RMI1, H2BC9, CHMP4C, USP44, INTS7, CNOT12, PCBP4, PSMD7, CDCA8, MCM10, DEPDC1B, MUS81, H4C1, TPR, H2BC21, NDEL1, GEN1, ANAPC15, MDC1, ARID3A, CENPA, ANAPC7, CENPK, GML, PSMC5, UBE2D1, TTK, EME1, H2BC1, RAD17, CENPS, PSMD13, NSL1, CCND1, KIF2C, ITGB3BP, DCLRE1B, TAOK3, CDC25A, ZNF367, PSMA7, MAD1L1, H2BC10, PPP2CB, KAT5, NAE1, CHEK2, PMF1, PPP2R5E, PSMF1, FOXN3, XPC, DYNLL1, MAD2L1BP, PSMD9, SLC25A15, H2BC7, PSMD2, BUB3, ERCC6L, KIF18A, SKA2, CENPQ, NBN, PSME4, PRPF19, SOX4, H3-4, ATR, CEP63, SGO1, H2BC6, H2BC5, H2BC12L, H4C13, ANTXR1, CENPP, RFC2, MRNIP, H2BC26, REXO2, CDC6, ZWILCH, H4C8, MAPK14, RFC3, PPP2R1A, CNOT4, PSMA6, CENPS-CORT, SYF2, PRMT1, BCL2L1, PPP2R1B, PSMA8, PSME2, DONSON, RPS27A, EXO1, NABP2, CUL4A, CCNA1, PPP1R10, PSMB3, H4C4, BARD1, H2BC11, DTL, CDK2, MAPRE1, KANSL1, ETAA1, PPP2R5A, SOX11, THOC5, COP1, MDM2, PSMD4, E2F1, TICRR, CLIP1, ANAPC4, BRIP1, RPA4, TRIM39, DDX39B, AHCTF1, RFC5, HERC2, YWHAH, ANAPC11, PSMC6, PMF1-BGLAP, H4C14, NSUN2, RNF8, CNOT11, CCNE1, ZW10, UBE2N, KNTC1, H2BC4, PROC, MAD2L2, CHFR, CDC14B, H2AX, BLM, CLASP1, BABAM1, CDK5RAP2, DSN1, MDM4, CENPO, ATRIP, E2F8, SERPINA2, CDC20, RANGAP1, CDC25C, PSMG2, ANAPC1, ORC6, TAOK1, MCM4, CDC16, ATM, ANAPC2, IK, WEE2, DYNC1H1, HINFP, MCM6, RPL26, CRADD, BIRC5, ORC2, RPA3, AURKB, RMI2, PSMB8, H4C2, CDKN1B, XPO1, H2BC15, CENPN, PSMD6, RBBP8, TREX1, CRY1, SLC25A2, SPC24, ABRAXAS1, CARD16, PSMB7, CNOT10, H4C5, PRCC, PSMD3, ANAPC5, HMGA2, KIF2A, CDC23, DNA2, E2F7, YWHAB, MCM7, H4C9, SPC25, INCENP, TOPBP1, PPP2R5B, LCMT1, CENPF, H4C12, EME2, CDK1, CNOT8, RAD9B, WDR76, CNOT9, RNASE6, DYNC1LI1, YWHAZ, POLR1B, GADD45A, ANAPC16, NSD2, FZR1, PSMB10, CDC45, GTSE1, CCAR2, NUP133, KNL1, CENPU, CLSPN, HUS1, PKMYT1, PCID2, NUF2, THOC1, PSMC4, PSMB6, DUSP1, PLK2, MCM2, ZFYVE19, CDC26, NUP85, NUDC, CLOCK, H2BC8, BTG2, YWHAE, PLK5, TRIAP1, RAD9A

Column: DataSheet_1.xlsx-GOBP-ALIAS
Caption: analysis to investigate the relationship between OS and the expression of 464 CRGs ( **Supplementary Table 1**)  Click here for additional data file
Genes (208): CNOT11, PML, NABP1, EP300, MAP3K20, BCL2L1, SOX4, ZFYVE19, RPS27L, WEE1, HUS1, NDC80, THOC1, USP28, CCNB1, EME1, BRCC3, TFDP2, SOX11, HORMAD1, CARM1, CHEK1, CNOT10, CDK5RAP2, NSUN2, ATRIP, KLHL22, SETMAR, CHEK2, NBN, ETAA1, ORC1, MAPK14, DONSON, CNOT8, RHNO1, CLSPN, CNOT7, KNTC1, RPA4, TRIAP1, TIPRL, MUC1, CNOT9, NABP2, MDC1, AURKA, MRNIP, CNOT4, TEX14, HINFP, PLK3, PRCC, PCID2, TAOK1, PTPN11, IK, ARID3A, XPC, CNOT3, CDKN1A, BLM, THOC5, CEP63, E2F1, CDC6, DTL, CDKN1B, RBL2, DDX39B, NOP53, TIMELESS, CNOT2, TAOK2, RINT1, CDC5L, FZR1, BABAM2, CDC14C, WAC, CCND1, PCBP4, MRE11, PRPF19, CDC25C, CDC20, CDC14B, ZW10, PLK1, TP53BP1, DYNC1LI1, BRSK1, ATM, RAD1, PSMG2, BABAM1, TPR, BAX, DUSP1, ABRAXAS1, FEM1B, ATR, CDK5RAP3, MAD2L1BP, PLK2, XRCC3, PPP1R10, TP53, CDK2, BTG2, WDR76, GEN1, STK33, EIF2AK4, EME2, RAD9A, CNOT1, MUS81, CHFR, DOT1L, TOPBP1, E2F8, CNOT6L, ZWILCH, MDM2, FOXO4, PLAGL1, INTS3, CDT1, BRIP1, CNOT6, GML, FOXN3, BRCA1, PCNA, HMGA2, FBXO31, CRADD, TTK, CDC45, TRIP13, ZNF830, GADD45A, RPA2, PRMT1, INTS7, USP44, BUB1, DCLRE1B, E2F4, PLK5, MSH2, RGCC, APC, MAD2L2, ANAPC15, RPL26, MAD1L1, ATF2, CHMP4C, AURKB, GTSE1, ZWINT, CNOT12, NAE1, ZNF207, SFN, LCMT1, TAOK3, CUL4A, TRIM39, BUB3, E2F7, PROX1, BUB1B, NEK11, PRKDC, VPS4A, CENPF, TREX1, SPDL1, CLOCK, ZNF385A, USP17L2, FANCD2, TICRR, FBXO4, TIPIN, MAD2L1, RFWD3, TFDP1, SYF2, HUS1B, FBXO6, CASP2, RAD17, CRY1, DNA2, CDK1, H2AX, PIDD1, UIMC1, CCAR2, PABIR1, RAD9B, MDM4, ERCC6, WEE2

Column: DataSheet_1.xlsx-Reactome-ALIAS
Caption: analysis to investigate the relationship between OS and the expression of 464 CRGs ( **Supplementary Table 1**)  Click here for additional data file
Genes (291): CHEK1, ERCC6L, RPS27, CDC26, PSMA7, NUP37, RFC4, MRE11, CDC25C, KAT5, PAFAH1B1, CKAP5, ANAPC4, SFN, NDE1, CDC45, ANAPC11, DNA2, ANAPC2, H4C2, CDK2, PHF20, BUB1, BRIP1, NUF2, KNL1, CENPL, H2BC12L, PSMD12, H4C9, DYNLL2, YWHAQ, MCM4, DYNC1H1, MAPRE1, PPP2R1B, PSMB11, PSMC4, CDC7, RPS27A, CDKN1B, ZW10, CENPM, RAD50, H4C11, H4C3, RPA2, TP53BP1, INCENP, PSMB6, MDM4, CDC16, CENPA, MCM2, ORC6, YWHAH, RFC5, RMI1, PSMD14, H2BC11, H4C14, PSMD3, SPDL1, ZWILCH, CDKN1A, UBE2E1, MCM3, MAD1L1, H2BC12, DYNLL1, BRCA1, H4C12, EXO1, KNTC1, PSMA3, PSMD6, MDM2, ZNF385A, MAD2L1, PSMC6, NUP160, PCBP4, RAD1, PSMF1, CDC25A, PSMC1, DBF4, KIF2C, CCNA1, HUS1, PSMA8, UBE2C, PIAS4, BABAM2, RPA1, PSMD2, B9D2, PPP2R1A, PPP2R5C, CCNA2, PSMB4, UIMC1, RAD9A, PSMB5, CENPH, NUP98, TOPBP1, BARD1, RAD17, NUP133, UBC, PSMC5, H2BC3, KIF2B, ANAPC16, PSMA2, CDKN2A, NUP107, H4C13, PSMD7, CENPO, CENPT, ORC4, YWHAG, BLM, H2BC5, RFC2, H4C1, DYNC1LI1, ANAPC10, H2BC7, NUP85, ORC5, CHEK2, UBA52, BABAM1, HERC2, H2AX, BUB3, NBN, H2BC15, TP53, RAD9B, CENPU, CENPP, H2BC4, H3-4, CDC6, RNF8, H2BC1, CENPN, NUP43, H2BC13, CDC23, MCM8, MCM10, CENPK, PSMB9, SUMO1, RMI2, PPP2CA, PSMA1, ORC1, RANGAP1, DYNC1I1, UBE2N, UBE2S, H2BC14, PKMYT1, H4C5, PSMA5, CCNB1, CDC20, DYNC1I2, ORC2, H2BC26, CLASP2, PSMA6, H2BC9, MCM6, NDC80, PSMB1, PSMB8, SGO2, CLIP1, SEH1L, ANAPC1, PPP2R5B, DYNC1LI2, PSME2, CENPF, CENPC, PSMD9, H2BC17, YWHAB, PSMC2, PSMB7, TAOK1, CDCA8, PSMD13, PSMD4, H2BC6, ZWINT, CLSPN, WEE1, YWHAZ, RNF168, CENPE, BRCC3, CCNB2, H4C15, H2BC8, ATM, PSMD10, ABRAXAS1, PLK1, PSME1, ANAPC5, BUB1B, RBBP8, CDK1, TOP3A, KIF2A, PSMB3, PMF1, RHNO1, ATR, PPP2R5D, COP1, AHCTF1, NUDC, SPC25, PSMD11, SEM1, PSMD1, SGO1, DSN1, CDC27, CENPI, H4C8, PSMA4, PSMC3, MCM7, ANAPC15, YWHAE, UBE2V2, PPP2R5E, SKA1, CCNE1, CCNE2, ORC3, ANAPC7, PSMB2, PPP2CB, PSMD8, PSMB10, BIRC5, WRN, RANBP2, KIF18A, NSL1, AURKB, SPC24, H4C6, H2BC10, SKA2, H2BC21, SEC13, PSMD5, MDC1, GTSE1, PPP2R5A, NDEL1, XPO1, RCC2, RFC3, CLASP1, PPP1CC, NSD2, UBE2D1, PSME4, UBB, PSME3, ITGB3BP, MIS12, H4C4, MCM5, CENPS, ATRIP, CENPQ, RPA3

Column: DataSheet_2.csv--genes
Caption: The original contributions presented in the study are included in the article/**Supplementary Material**  Click here for additional data file
Genes (52): PSMB6, CHMP4C, ZW10, TFDP1, PAFAH1B1, PPP2CB, ARID3A, PSMB5, CUL4A, CARM1, ATR, STK33, ERCC4, SOX11, PSMB8, DYNC1LI1, B9D2, RPA1, CHEK1, FBXO6, PSMF1, DUSP1, TREX1, NDE1, PSMA7, REXO2, KCNN4, CDK5RAP3, ANTXR1, RAD9A, RGCC, THOC1, PLAGL1, PRPF19, DDX39B, ANAPC4, EME2, NDEL1, SLC25A15, CDC27, PSMC1, PSMB10, PSMD2, MMAB, TIPIN, AURKA, CDK5RAP2, HMGA2, YWHAQ, PLK2, FBXO31, CCNA1
